Paper: PMC7299729
Source: Rummagene, which extracts columns of genes from supplementary tables. Genes are given as human symbols even where the study used another organism, and not in the table's order.

Column: JCMM-24-6978-s001.docx-0-Gene
Caption: kit (Axygen) and subjected to a targeted NGS including 127 deafness‐related genes (see Table **S1**)  Table S1  Click here for additional data file
Genes (29): DLX5, EDN3, DIAPH3, COL4A3, COCH, COL9A1, CLDN14, DIABLO, ATP2B2, CLRN1, WHRN, CCDC50, ACTG1, ALMS1, DIAPH1, CRYM, COL11A1, CACNA1D, CHD7, DSPP, EDNRB, COL2A1, COL4A4, COL4A5, CDH23, COL9A2, GSDME, CEACAM16, BSND

Column: JCMM-24-6978-s001.docx-1-ESPN
Caption: kit (Axygen) and subjected to a targeted NGS including 127 deafness‐related genes (see Table **S1**)  Table S1  Click here for additional data file
Genes (32): KCNQ4, ESRRB, IGF1, EYA4, HOXA2, GRHL2, LRP2, FGFR2, ADGRV1, FGF3, KCNE1, GJA1, GRXCR1, FGFR1, HGF, LRTOMT, LOXHD1, GJB6, GPSM2, LHFPL5, GATA3, KCNJ10, GJB3, GJB2, HOXA1, GLI3, GIPC3, EYA1, FGFR3, ILDR1, FOXI1, KCNQ1

Column: JCMM-24-6978-s001.docx-2-MARVELD2
Caption: kit (Axygen) and subjected to a targeted NGS including 127 deafness‐related genes (see Table **S1**)  Table S1  Click here for additional data file
Genes (26): PTPRQ, POU4F3, PRRX1, OTOF, PCDH15, MYH14, MYO6, PHEX, MYO1A, NDP, MYO7A, PDZD7, MYO3A, MSRB3, MITF, MYO15A, MYH9, OTOG, PRPS1, POU3F4, RDX, PDSS1, OTOA, PAX3, OPA1, PAX2

Column: JCMM-24-6978-s001.docx-3-SEMA3E
Caption: kit (Axygen) and subjected to a targeted NGS including 127 deafness‐related genes (see Table **S1**)  Table S1  Click here for additional data file
Genes (30): SOBP, STRC, TCOF1, WFS1, TMC1, TECTA, TMPRSS3, TIMM8A, USH1G, SMAD4, SOX10, TPRN, SNAI2, SIX1, USH1C, TMIE, SERPINB6, SLC26A4, SLC19A2, USH2A, SERAC1, SLC4A11, SOX9, TNFRSF11B, SLC26A5, SIX5, SMPX, TJP2, SLC17A8, TRIOBP
